Paper: PMC7141700
Gene lists read by software from the paper's tables and supplementary files (Rummagene). Names were converted to human gene symbols, whatever the organism studied; row order is not kept.

Column: pone.0227496.s009.xlsx-Clusters-HGNC_ID
Caption: criteria. Hierarchical clustering identified six major clusters with distinctive profiles (Fig 1C and 1D, **S8 Table**)  Heatmap data.Data table with z-scores, cluster number and information on each of the genes in the heatmap presented in Fig 1.(XLSX)  Click here for additional data file
Genes (178): KCTD17, PGRMC1, AGXT2, PDE9A, PKD1, SINHCAF, ASTL, ATOSA, NSF, RNF186, TSPOAP1, MYBPC3, RHEB, RERE, SULF1, DNAJB5, IRGC, CXCL9, CLEC4E, CYP24A1, ALOXE3, RHO, GSN, FNBP1, MATN1, IGFBP1, ARSI, FRY, NID1, SLC5A7, SPON1, CRISP2, LRRC3B, NFIX, CDC25B, PI15, KIAA0408, ATP2B2, ESRRB, COL22A1, HERC2, HPX, ESPN, PROB1, DNM3, CCDC9B, IGSF9B, TTC6, CTSL, TDRP, MYH8, RAB1A, P2RY4, LRP1, KPNA3, WDFY3, CATIP, FN1, VWC2, KY, FIBCD1, DUSP4, TSNARE1, HCRTR2, KLF15, KRT14, PHF24, RIBC1, RGS4, STC2, COXFA4, ATAD3A, TNNI3, CADM1, FOS, ENDOD1, PRSS27, IL17RB, ZBTB16, CYP7A1, NOXO1, FBXL16, PNPLA2, CILP2, TSHR, NIPSNAP1, HEBP2, ATP1A1, FRAS1, COL11A1, SLC12A2, RHCG, ABCG2, CRY1, PLEKHG4B, CACNA2D3, FSHR, GRID2, GLP2R, USH2A, CREB3L3, ACP5, ETNPPL, DYNC2H1, FKBP9, PHOSPHO1, SFRP5, OVCH2, ELOVL6, RBM10, NECAP1, DMD, TAC1, CHODL, TPH1, DIP2C, JCAD, TNNI2, BRSK1, GRID1, SPINK2, TMEM135, NANS, PIP5KL1, SLC6A2, ALDH18A1, RSAD2, FMOD, SCGN, GFRA1, ANO5, PINLYP, ADGRB1, PDXK, CCDC181, ARMC5, FGG, GUCA1B, CFTR, MPP4, SULT1A1, DCTN1, FKBP5, GPR61, CPA1, RTP2, ENTPD5, BCAT1, GABRB3, NOS2, G0S2, MPDZ, ACTC1, ZG16, ATP1B1, CASQ1, KLF11, GIMAP7, DSCAM, RAPGEF4, CGAS, TOB1, TRHR, GUCY2D, MTSS1, C7, NEURL3, MRAP2, CAPN2, GRK5, BAHCC1, SYNJ1, SLC12A3, EVL, FAM43B, ALB, C8B, ANKRD1
